Paper: PMC10013873 (part 6 of 7)
Gene lists read by software from the paper's tables and supplementary files (Rummagene). Names were converted to human gene symbols, whatever the organism studied; row order is not kept.

Column: pnas.2206758120.sd14.xlsx-Dataset_S14-Unnamed_724
Caption: Dataset S014 (XLSX)  Click here for additional data file
Genes (7): TRIM39, CCDC92, PLPBP, CSTF3, MKLN1, SHANK1, BTN1A1

Column: pnas.2206758120.sd14.xlsx-Dataset_S14-Unnamed_725
Caption: Dataset S014 (XLSX)  Click here for additional data file
Genes (7): PPP2R2C, PLXNA4, TACC1, MUC21, MED13, CD59, CCDC97

Column: pnas.2206758120.sd14.xlsx-Dataset_S14-Unnamed_726
Caption: Dataset S014 (XLSX)  Click here for additional data file
Genes (7): ARFGEF3, CALD1, CCNDBP1, NFKBIL1, PXDN, CAPRIN1, ANK1

Column: pnas.2206758120.sd14.xlsx-Dataset_S14-Unnamed_727
Caption: Dataset S014 (XLSX)  Click here for additional data file
Genes (7): CAT, HNRNPL, AP3M2, CNOT4, CCNE2, PRRC2A, INTS1

Column: pnas.2206758120.sd14.xlsx-Dataset_S14-Unnamed_728
Caption: Dataset S014 (XLSX)  Click here for additional data file
Genes (7): CYP46A1, MED13L, BTNL2, LDLRAD3, CCNG2, NUP205, VDAC3

Column: pnas.2206758120.sd14.xlsx-Dataset_S14-Unnamed_729
Caption: Dataset S014 (XLSX)  Click here for additional data file
Genes (7): TRIM24, CCNJ, SORL1, HOXB8, SYNGAP1, HOOK3, TTC17

Column: pnas.2206758120.sd14.xlsx-Dataset_S14-Unnamed_730
Caption: Dataset S014 (XLSX)  Click here for additional data file
Genes (7): CABIN1, CCNL1, FANCE, KDM7A, ACCSL, PRKDC, TM9SF3

Column: pnas.2206758120.sd14.xlsx-Dataset_S14-Unnamed_731
Caption: Dataset S014 (XLSX)  Click here for additional data file
Genes (7): PRRC2B, UBE2V2, WDR33, EXT2, CCNT1, FMC1-LUC7L2, BTBD9

Column: pnas.2206758120.sd14.xlsx-Dataset_S14-Unnamed_732
Caption: Dataset S014 (XLSX)  Click here for additional data file
Genes (7): SLC35C1, CCNT2, SP6, BLTP2, LRFN2, HIPK2, ATP6V1H

Column: pnas.2206758120.sd14.xlsx-Dataset_S14-Unnamed_733
Caption: Dataset S014 (XLSX)  Click here for additional data file
Genes (7): KIAA1549, CCSAP, PPP2R5D, LYN, DIDO1, CRY2, ASIC2

Column: pnas.2206758120.sd14.xlsx-Dataset_S14-Unnamed_734
Caption: Dataset S014 (XLSX)  Click here for additional data file
Genes (7): CCSER2, UBN2, SDCBP, USF3, PTK7, ZSCAN10, MAPK8IP1

Column: pnas.2206758120.sd14.xlsx-Dataset_S14-Unnamed_735
Caption: Dataset S014 (XLSX)  Click here for additional data file
Genes (7): SLC22A7, BRAF, RAB2A, PHF21A, CCT4, ICE1, BRD3

Column: pnas.2206758120.sd14.xlsx-Dataset_S14-Unnamed_736
Caption: Dataset S014 (XLSX)  Click here for additional data file
Genes (6): AMBRA1, CCT6B, DST, VCPIP1, ZNF777, ARID1A

Column: pnas.2206758120.sd14.xlsx-Dataset_S14-Unnamed_737
Caption: Dataset S014 (XLSX)  Click here for additional data file
Genes (7): EZH2, CCT7, TUBA4A, PHF3, F2, DOP1B, RPL7

Column: pnas.2206758120.sd14.xlsx-Dataset_S14-Unnamed_738
Caption: Dataset S014 (XLSX)  Click here for additional data file
Genes (7): ZNF536, CD164, GDAP1, CUL1, CKAP5, APC2, RIMS1

Column: pnas.2206758120.sd14.xlsx-Dataset_S14-Unnamed_739
Caption: Dataset S014 (XLSX)  Click here for additional data file
Genes (7): RAPGEF2, CACNA1E, FABP5, TTK, LRP4, CD276, KCNH2

Column: pnas.2206758120.sd14.xlsx-Dataset_S14-Unnamed_740
Caption: Dataset S014 (XLSX)  Click here for additional data file
Genes (7): IMPA1, ARFGAP2, STT3A, AKAP6, ZNF292, CDC123, ABCF2

Column: pnas.2206758120.sd14.xlsx-Dataset_S14-Unnamed_741
Caption: Dataset S014 (XLSX)  Click here for additional data file
Genes (7): SLC4A2, SPTB, CDC27, CA1, ACP2, HDAC3, MDN1

Column: pnas.2206758120.sd14.xlsx-Dataset_S14-Unnamed_742
Caption: Dataset S014 (XLSX)  Click here for additional data file
Genes (7): SACK1H, PRPF8, MADD, CASP8AP2, CA2, CDC34, AGAP3

Column: pnas.2206758120.sd14.xlsx-Dataset_S14-Unnamed_743
Caption: Dataset S014 (XLSX)  Click here for additional data file
Genes (7): CDC37L1, KMT2C, SLC39A13, UFL1, SMU1, DECR1, CACNA1B

Column: pnas.2206758120.sd14.xlsx-Dataset_S14-Unnamed_744
Caption: Dataset S014 (XLSX)  Click here for additional data file
Genes (7): OPRD1, USP45, ACTR3B, CDC40, UQCRB, KBTBD4, PCNX1

Column: pnas.2206758120.sd14.xlsx-Dataset_S14-Unnamed_745
Caption: Dataset S014 (XLSX)  Click here for additional data file
Genes (7): ARMC2, MTDH, RBM33, USP11, SEC16A, CDC42, FAM180B

Column: pnas.2206758120.sd14.xlsx-Dataset_S14-Unnamed_746
Caption: Dataset S014 (XLSX)  Click here for additional data file
Genes (7): CDC42BPA, PAXIP1, AK9, RPL30, PDE4DIP, HELZ, PTPRJ

Column: pnas.2206758120.sd14.xlsx-Dataset_S14-Unnamed_747
Caption: Dataset S014 (XLSX)  Click here for additional data file
Genes (7): COX6C, RSPH4A, KCNG3, NAV3, CDC42BPB, OR4S1, UBE3C

Column: pnas.2206758120.sd14.xlsx-Dataset_S14-Unnamed_748
Caption: Dataset S014 (XLSX)  Click here for additional data file
Genes (7): CDC42SE1, SEC61A1, SPTBN1, PABPC1, GOPC, DLC1, OR4C16

Column: pnas.2206758120.sd14.xlsx-Dataset_S14-Unnamed_749
Caption: Dataset S014 (XLSX)  Click here for additional data file
Genes (7): CACNA1G, PIAS1, ATP6V1B2, OR4C11, YWHAZ, RNF146, CDH2

Column: pnas.2206758120.sd14.xlsx-Dataset_S14-Unnamed_750
Caption: Dataset S014 (XLSX)  Click here for additional data file
Genes (7): NCALD, SPTBN2, BCLAF1, CDK13, XPO7, OR5J2, RNF20

Column: pnas.2206758120.sd14.xlsx-Dataset_S14-Unnamed_751
Caption: Dataset S014 (XLSX)  Click here for additional data file
Genes (7): CDK17, PHACTR2, OR8H1, IK, HIVEP3, DPYSL2, ATP6V1C1

Column: pnas.2206758120.sd14.xlsx-Dataset_S14-Unnamed_752
Caption: Dataset S014 (XLSX)  Click here for additional data file
Genes (7): OR5M9, EP300, CDK19, GDF10, HMBOX1, RIMS2, STXBP5

Column: pnas.2206758120.sd14.xlsx-Dataset_S14-Unnamed_753
Caption: Dataset S014 (XLSX)  Click here for additional data file
Genes (7): OXR1, CDK5R1, RUVBL2, OR5M8, MAK16, VIP, SON

Column: pnas.2206758120.sd14.xlsx-Dataset_S14-Unnamed_754
Caption: Dataset S014 (XLSX)  Click here for additional data file
Genes (6): CDK8, EMC2, ASH2L, NCOR1, SSRP1, ARID1B

Column: pnas.2206758120.sd14.xlsx-Dataset_S14-Unnamed_755
Caption: Dataset S014 (XLSX)  Click here for additional data file
Genes (6): SNTB1, CREBBP, CDK9, NSD3, EZR, SMTNL1

Column: pnas.2206758120.sd14.xlsx-Dataset_S14-Unnamed_756
Caption: Dataset S014 (XLSX)  Click here for additional data file
Genes (6): DYNLT2, CDKN2AIP, NDUFB9, HIVEP2, ANK1, CLP1

Column: pnas.2206758120.sd14.xlsx-Dataset_S14-Unnamed_757
Caption: Dataset S014 (XLSX)  Click here for additional data file
Genes (6): CDR2, ABCA2, IKBKB, DLL1, WASHC5, ZDHHC5

Column: pnas.2206758120.sd14.xlsx-Dataset_S14-Unnamed_758
Caption: Dataset S014 (XLSX)  Click here for additional data file
Genes (7): CDS2, MAP1B, PRKDC, PRKAR1B, FEM1B, CYRIB, OR6Q1

Column: pnas.2206758120.sd14.xlsx-Dataset_S14-Unnamed_759
Caption: Dataset S014 (XLSX)  Click here for additional data file
Genes (7): KAT6A, LRRC7, EFR3A, DOP1A, HDHD5, INTS1, OR1S2

Column: pnas.2206758120.sd14.xlsx-Dataset_S14-Unnamed_760
Caption: Dataset S014 (XLSX)  Click here for additional data file
Genes (7): SPTAN1, HOOK3, MAD1L1, OR1S1, CELF2, NDRG1, LRRN4

Column: pnas.2206758120.sd14.xlsx-Dataset_S14-Unnamed_761
Caption: Dataset S014 (XLSX)  Click here for additional data file
Genes (7): TRAPPC9, ST18, AMZ1, CELSR3, NBPF15, OR5B21, NAV2

Column: pnas.2206758120.sd14.xlsx-Dataset_S14-Unnamed_762
Caption: Dataset S014 (XLSX)  Click here for additional data file
Genes (7): GLYAT, SETDB1, PTK2, TNRC18, TLN2, RB1CC1, CENPC

Column: pnas.2206758120.sd14.xlsx-Dataset_S14-Unnamed_763
Caption: Dataset S014 (XLSX)  Click here for additional data file
Genes (7): LYN, CENPN, ADGRB1, RSPH10B, ZNF462, MEX3D, MPEG1

Column: pnas.2206758120.sd14.xlsx-Dataset_S14-Unnamed_764
Caption: Dataset S014 (XLSX)  Click here for additional data file
Genes (7): CENPT, PATL1, ARHGAP39, DAGLB, ARC, CACNA1A, CHD7

Column: pnas.2206758120.sd14.xlsx-Dataset_S14-Unnamed_765
Caption: Dataset S014 (XLSX)  Click here for additional data file
Genes (7): KDELR2, KCNA1, MYBL1, LYNX1, CENPV, MS4A6A, FASN

Column: pnas.2206758120.sd14.xlsx-Dataset_S14-Unnamed_766
Caption: Dataset S014 (XLSX)  Click here for additional data file
Genes (7): NCOR2, RPS6KA3, CEP104, ARFGEF1, ZNF853, LY6H, PGA5

Column: pnas.2206758120.sd14.xlsx-Dataset_S14-Unnamed_767
Caption: Dataset S014 (XLSX)  Click here for additional data file
Genes (7): EEF1D, VCPIP1, EGR4, CEP170, VWCE, THSD7A, CUL9

Column: pnas.2206758120.sd14.xlsx-Dataset_S14-Unnamed_768
Caption: Dataset S014 (XLSX)  Click here for additional data file
Genes (7): PYCR3, NCOA2, MTOR, DDB1, CEP170B, KAT2A, KLHL7

Column: pnas.2206758120.sd14.xlsx-Dataset_S14-Unnamed_769
Caption: Dataset S014 (XLSX)  Click here for additional data file
Genes (7): COPS5, CEP19, USP9X, DIPK2A, TKFC, OSBPL3, SCRIB

Column: pnas.2206758120.sd14.xlsx-Dataset_S14-Unnamed_770
Caption: Dataset S014 (XLSX)  Click here for additional data file
Genes (7): CPSF7, CEP290, RPL7, VARS2, NFE2L3, EPPK1, ZFHX2

Column: pnas.2206758120.sd14.xlsx-Dataset_S14-Unnamed_771
Caption: Dataset S014 (XLSX)  Click here for additional data file
Genes (7): CEP350, SDHAF2, ZFHX4, CHD8, CYC1, CAVIN1, HIBADH

Column: pnas.2206758120.sd14.xlsx-Dataset_S14-Unnamed_772
Caption: Dataset S014 (XLSX)  Click here for additional data file
Genes (7): SYT7, ANKRD17, CLEC18C, SHARPIN, NME8, RUNX1T1, CEP76

Column: pnas.2206758120.sd14.xlsx-Dataset_S14-Unnamed_773
Caption: Dataset S014 (XLSX)  Click here for additional data file
Genes (7): SBDS, FADS2, ZBTB16, MAST4, VPS28, CEP95, VIRMA

Column: pnas.2206758120.sd14.xlsx-Dataset_S14-Unnamed_774
Caption: Dataset S014 (XLSX)  Click here for additional data file
Genes (7): TMCC2, INCENP, AUTS2, WNK1, ESRP1, CEP97, RPL8

Column: pnas.2206758120.sd14.xlsx-Dataset_S14-Unnamed_775
Caption: Dataset S014 (XLSX)  Click here for additional data file
Genes (7): CASK, POM121, AK3, GRHL2, CERK, ANKRD11, SCGB1D1

Column: pnas.2206758120.sd14.xlsx-Dataset_S14-Unnamed_776
Caption: Dataset S014 (XLSX)  Click here for additional data file
Genes (7): CERS2, PTPRD, AHNAK, GCN1, PABPC1, HGF, LPA

Column: pnas.2206758120.sd14.xlsx-Dataset_S14-Unnamed_777
Caption: Dataset S014 (XLSX)  Click here for additional data file
Genes (7): CERS4, UBR5, SH3GL2, RELCH, TUT1, CROT, SETX

Column: pnas.2206758120.sd14.xlsx-Dataset_S14-Unnamed_778
Caption: Dataset S014 (XLSX)  Click here for additional data file
Genes (7): CERS6, PDE8B, RUNDC3B, TENM2, RPS6, ZFPM2, INTS5

Column: pnas.2206758120.sd14.xlsx-Dataset_S14-Unnamed_779
Caption: Dataset S014 (XLSX)  Click here for additional data file
Genes (7): NDUFB6, GPAT2, NSD1, CFDP1, AKAP9, HNRNPUL2, ANGPT1

Column: pnas.2206758120.sd14.xlsx-Dataset_S14-Unnamed_780
Caption: Dataset S014 (XLSX)  Click here for additional data file
Genes (6): TAF6L, POGZ, ASB4, CGGBP1, AZIN1, DNAJA1

Column: pnas.2206758120.sd14.xlsx-Dataset_S14-Unnamed_781
Caption: Dataset S014 (XLSX)  Click here for additional data file
Genes (7): CNTFR, AUTS2, TRRAP, CHAMP1, SLC3A2, CHD6, RIMS2

Column: pnas.2206758120.sd14.xlsx-Dataset_S14-Unnamed_782
Caption: Dataset S014 (XLSX)  Click here for additional data file
Genes (7): DCTN3, HIVEP1, GPHN, SMURF1, RAD21, CHRM1, CHCHD7

Column: pnas.2206758120.sd14.xlsx-Dataset_S14-Unnamed_783
Caption: Dataset S014 (XLSX)  Click here for additional data file
Genes (6): SLC22A6, ZBED8L, CHD1, CSMD3, ITPR1, ECPAS

Column: pnas.2206758120.sd14.xlsx-Dataset_S14-Unnamed_784
Caption: Dataset S014 (XLSX)  Click here for additional data file
Genes (7): SLC22A24, BEND3, CHD7, VCP, TRPS1, AZGP1, SRRM2

Column: pnas.2206758120.sd14.xlsx-Dataset_S14-Unnamed_785
Caption: Dataset S014 (XLSX)  Click here for additional data file
Genes (7): EXT1, TENM4, GPHRA, SLC22A9, STOML2, CHD9, PCOLCE

Column: pnas.2206758120.sd14.xlsx-Dataset_S14-Unnamed_786
Caption: Dataset S014 (XLSX)  Click here for additional data file
Genes (7): GIGYF1, PLAAT3, HAS2, UBR5, CHERP, KCNN1, TPM2

Column: pnas.2206758120.sd14.xlsx-Dataset_S14-Unnamed_787
Caption: Dataset S014 (XLSX)  Click here for additional data file
Genes (7): MAP1A, TLN1, ATAD2, MUC12, CHMP1B, ZBTB12, RTN3

Column: pnas.2206758120.sd14.xlsx-Dataset_S14-Unnamed_788
Caption: Dataset S014 (XLSX)  Click here for additional data file
Genes (7): MTSS1, RELN, SPINDOC, BHLHE22, PRRC2C, CHMP6, GLIPR2

Column: pnas.2206758120.sd14.xlsx-Dataset_S14-Unnamed_789
Caption: Dataset S014 (XLSX)  Click here for additional data file
Genes (7): MARK2, NF1, CLTA, CHPT1, KMT2E, CYRIB, BRAF

Column: pnas.2206758120.sd14.xlsx-Dataset_S14-Unnamed_790
Caption: Dataset S014 (XLSX)  Click here for additional data file
Genes (7): GRHPR, CHST11, PDZD2, RCOR2, GNAZ, ASAP1, SRPK2

Column: pnas.2206758120.sd14.xlsx-Dataset_S14-Unnamed_791
Caption: Dataset S014 (XLSX)  Click here for additional data file
Genes (7): NAA40, COG5, CHSY1, APC, FBXL15, TJP2, PHF20L1

Column: pnas.2206758120.sd14.xlsx-Dataset_S14-Unnamed_792
Caption: Dataset S014 (XLSX)  Click here for additional data file
Genes (7): FAM135B, ABCG1, THAP5, FLRT1, CHTOP, ALDH1A1, BPTF

Column: pnas.2206758120.sd14.xlsx-Dataset_S14-Unnamed_793
Caption: Dataset S014 (XLSX)  Click here for additional data file
Genes (7): ADGRB1, CTTNBP2, BAD, CELSR2, CIC, NOA1, ANXA1

Column: pnas.2206758120.sd14.xlsx-Dataset_S14-Unnamed_794
Caption: Dataset S014 (XLSX)  Click here for additional data file
Genes (7): SLC22A11, PTK2, PRUNE2, NBEA, SCUBE3, LRRC4, CIPC

Column: pnas.2206758120.sd14.xlsx-Dataset_S14-Unnamed_795
Caption: Dataset S014 (XLSX)  Click here for additional data file
Genes (7): GNA14, SF1, ASH1L, MLLT6, CIRBP, CALU, AGO2

Column: pnas.2206758120.sd14.xlsx-Dataset_S14-Unnamed_796
Caption: Dataset S014 (XLSX)  Click here for additional data file
Genes (7): KLHDC10, GNAQ, SMARCA2, EHD1, CISD2, EIF2S3, TNRC18

Column: pnas.2206758120.sd14.xlsx-Dataset_S14-Unnamed_797
Caption: Dataset S014 (XLSX)  Click here for additional data file
Genes (7): HNRNPK, MAJIN, RFX3, CKAP4, KALRN, SPEN, CNOT4

Column: pnas.2206758120.sd14.xlsx-Dataset_S14-Unnamed_798
Caption: Dataset S014 (XLSX)  Click here for additional data file
Genes (7): MEGF8, FRY, ZFPL1, NTRK2, UBN2, CKAP5, UHRF2

Column: pnas.2206758120.sd14.xlsx-Dataset_S14-Unnamed_799
Caption: Dataset S014 (XLSX)  Click here for additional data file
Genes (7): DMXL2, CLCN1, SYVN1, PIP5K1C, CKLF, DIRAS2, PTPRD

Column: pnas.2206758120.sd14.xlsx-Dataset_S14-Unnamed_800
Caption: Dataset S014 (XLSX)  Click here for additional data file
Genes (7): BNC2, TRIO, POTEB, SPDYC, AUH, CKLF-CMTM1, CUL1

Column: pnas.2206758120.sd14.xlsx-Dataset_S14-Unnamed_801
Caption: Dataset S014 (XLSX)  Click here for additional data file
Genes (7): CLASP1, IARS1, POLA2, EP400, GRIA3, REPIN1, NFIB

Column: pnas.2206758120.sd14.xlsx-Dataset_S14-Unnamed_802
Caption: Dataset S014 (XLSX)  Click here for additional data file
Genes (7): TMOD1, PSMC5, REV3L, SCYL1, MLLT3, GIMAP8, CLIC4

Column: pnas.2206758120.sd14.xlsx-Dataset_S14-Unnamed_803
Caption: Dataset S014 (XLSX)  Click here for additional data file
Genes (7): TEK, KMT2C, SPEG, PCNX3, DLGAP1, CLIP1, CORO2A

Column: pnas.2206758120.sd14.xlsx-Dataset_S14-Unnamed_804
Caption: Dataset S014 (XLSX)  Click here for additional data file
Genes (7): HTT, SMU1, PRAMEF19, CLIP4, SIPA1, GABBR2, RP1L1

Column: pnas.2206758120.sd14.xlsx-Dataset_S14-Unnamed_805
Caption: Dataset S014 (XLSX)  Click here for additional data file
Genes (7): CLK3, NOL6, C3, PALM2AKAP2, OVOL1, XKR6, FAT4

Column: pnas.2206758120.sd14.xlsx-Dataset_S14-Unnamed_806
Caption: Dataset S014 (XLSX)  Click here for additional data file
Genes (7): MAFB, PALM2AKAP2, CLK4, MTUS1, CELSR3, RUSC2, TSGA10IP

Column: pnas.2206758120.sd14.xlsx-Dataset_S14-Unnamed_807
Caption: Dataset S014 (XLSX)  Click here for additional data file
Genes (7): CLN6, HSDL2, CST6, HS3ST3B1, PSD3, RELN, TESK1

Column: pnas.2206758120.sd14.xlsx-Dataset_S14-Unnamed_808
Caption: Dataset S014 (XLSX)  Click here for additional data file
Genes (7): SF3B2, WDFY3, FKBP15, VCP, CLPP, DOCK5, THOC3

Column: pnas.2206758120.sd14.xlsx-Dataset_S14-Unnamed_809
Caption: Dataset S014 (XLSX)  Click here for additional data file
Genes (7): STMN4, PACS1, NOTCH2, TLN1, ATP6V1G1, USP34, CLPX

Column: pnas.2206758120.sd14.xlsx-Dataset_S14-Unnamed_810
Caption: Dataset S014 (XLSX)  Click here for additional data file
Genes (7): CLSTN1, SMG1, TNC, NPR2, SCARA3, PPP1R16B, KLC2

Column: pnas.2206758120.sd14.xlsx-Dataset_S14-Unnamed_811
Caption: Dataset S014 (XLSX)  Click here for additional data file
Genes (7): ASTN2, DPP3, SPEN, ZNF395, RNF38, TLK1, CLTC

Column: pnas.2206758120.sd14.xlsx-Dataset_S14-Unnamed_812
Caption: Dataset S014 (XLSX)  Click here for additional data file
Genes (7): TRRAP, CCDC87, IFT38, RORB, TRIM32, KCNU1, NIPA1

Column: pnas.2206758120.sd14.xlsx-Dataset_S14-Unnamed_813
Caption: Dataset S014 (XLSX)  Click here for additional data file
Genes (6): CLUH, RBM14, BRF2, SMARCC1, AKAP9, ALDH1A1

Column: pnas.2206758120.sd14.xlsx-Dataset_S14-Unnamed_814
Caption: Dataset S014 (XLSX)  Click here for additional data file
Genes (7): RAB14, BSN, CMC2, KAT6A, GDA, SPTBN2, ABCG4

Column: pnas.2206758120.sd14.xlsx-Dataset_S14-Unnamed_815
Caption: Dataset S014 (XLSX)  Click here for additional data file
Genes (7): ANK2, RCE1, BTAF1, RB1CC1, CMIP, GSN, TLE4

Column: pnas.2206758120.sd14.xlsx-Dataset_S14-Unnamed_816
Caption: Dataset S014 (XLSX)  Click here for additional data file
Genes (7): NAA35, CREBZF, CMPK1, STOM, PC, NPBWR1, KMT2A

Column: pnas.2206758120.sd14.xlsx-Dataset_S14-Unnamed_817
Caption: Dataset S014 (XLSX)  Click here for additional data file
Genes (7): UBQLN1, RAB2A, CMTR1, PKD1, DAB2IP, KDM2A, TUBB6

Column: pnas.2206758120.sd14.xlsx-Dataset_S14-Unnamed_818
Caption: Dataset S014 (XLSX)  Click here for additional data file
Genes (7): CHST2, CNBP, NTRK2, TBC1D10C, CHD7, NDUFA8, FAT2

Column: pnas.2206758120.sd14.xlsx-Dataset_S14-Unnamed_819
Caption: Dataset S014 (XLSX)  Click here for additional data file
Genes (7): VCPIP1, HUWE1, CNEP1R1, TUT7, CPSF1, PITPNM1, RPL35

Column: pnas.2206758120.sd14.xlsx-Dataset_S14-Unnamed_820
Caption: Dataset S014 (XLSX)  Click here for additional data file
Genes (7): CNIH1, ANK3, KMT5B, ARPC5L, TCF24, HCFC2, DAPK1

Column: pnas.2206758120.sd14.xlsx-Dataset_S14-Unnamed_821
Caption: Dataset S014 (XLSX)  Click here for additional data file
Genes (7): C11orf24, VPS13D, CNN3, CNGB3, POU4F1, HSPA5, HNRNPK

Column: pnas.2206758120.sd14.xlsx-Dataset_S14-Unnamed_822
Caption: Dataset S014 (XLSX)  Click here for additional data file
Genes (7): VIRMA, CKMT1B, GAPVD1, CNNM3, LRP5, SEMA4D, LRP1

Column: pnas.2206758120.sd14.xlsx-Dataset_S14-Unnamed_823
Caption: Dataset S014 (XLSX)  Click here for additional data file
Genes (7): PPFIA1, CNNM4, FAT3, PAX6, SYK, RPL12, TSPYL5

Column: pnas.2206758120.sd14.xlsx-Dataset_S14-Unnamed_824
Caption: Dataset S014 (XLSX)  Click here for additional data file
Genes (7): PHF2, SHANK2, NAGS, UBR5, LRSAM1, FAT1, CNOT11

Column: pnas.2206758120.sd14.xlsx-Dataset_S14-Unnamed_825
Caption: Dataset S014 (XLSX)  Click here for additional data file
Genes (7): NUMA1, CNOT3, OXR1, FAM120A, STXBP1, HAS2, DYNC1H1

Column: pnas.2206758120.sd14.xlsx-Dataset_S14-Unnamed_826
Caption: Dataset S014 (XLSX)  Click here for additional data file
Genes (7): FAM91A1, MYCBP2, ARAP1, PTCH1, CNOT4, PITX3, AK1

Column: pnas.2206758120.sd14.xlsx-Dataset_S14-Unnamed_827
Caption: Dataset S014 (XLSX)  Click here for additional data file
Genes (7): STARD10, GSDMC, PLEC, FBXL14, DNM1, GABBR2, CNOT6

Column: pnas.2206758120.sd14.xlsx-Dataset_S14-Unnamed_828
Caption: Dataset S014 (XLSX)  Click here for additional data file
Genes (7): C2CD3, TOP3B, ADGRB1, GOLGA2, CNOT6L, HERC2, NCBP1

Column: pnas.2206758120.sd14.xlsx-Dataset_S14-Unnamed_829
Caption: Dataset S014 (XLSX)  Click here for additional data file
Genes (7): LIPT2, TEX10, NAPRT, BIRC6, BAZ1A, CNOT7, SLC27A4

Column: pnas.2206758120.sd14.xlsx-Dataset_S14-Unnamed_830
Caption: Dataset S014 (XLSX)  Click here for additional data file
Genes (7): SMC2, GDPD5, PRR21, SPTAN1, HERC1, SLC33A2, CNOT8

Column: pnas.2206758120.sd14.xlsx-Dataset_S14-Unnamed_831
Caption: Dataset S014 (XLSX)  Click here for additional data file
Genes (7): DOCK8, CNPPD1, KMT2C, ENDOG, UVRAG, RHOB, ZNF462

Column: pnas.2206758120.sd14.xlsx-Dataset_S14-Unnamed_832
Caption: Dataset S014 (XLSX)  Click here for additional data file
Genes (7): NR4A2, MLANA, LRRC8A, EMSY, SLC44A1, CNPY4, RYR2

Column: pnas.2206758120.sd14.xlsx-Dataset_S14-Unnamed_833
Caption: Dataset S014 (XLSX)  Click here for additional data file
Genes (7): BLTP1, ACOT1, ECPAS, SH3GLB2, NFIB, CAPN5, CNRIP1

Column: pnas.2206758120.sd14.xlsx-Dataset_S14-Unnamed_834
Caption: Dataset S014 (XLSX)  Click here for additional data file
Genes (7): CRAT, CCDC171, ZNF319, EPB41L4B, PCLO, CNTLN, CLNS1A

Column: pnas.2206758120.sd14.xlsx-Dataset_S14-Unnamed_835
Caption: Dataset S014 (XLSX)  Click here for additional data file
Genes (7): COA5, TSC1, RSF1, CPSF6, MACF1, IFNA10, PRPF4

Column: pnas.2206758120.sd14.xlsx-Dataset_S14-Unnamed_836
Caption: Dataset S014 (XLSX)  Click here for additional data file
Genes (6): ELAVL2, COASY, HIVEP2, RPL7A, ZNF618, TENM4

Column: pnas.2206758120.sd14.xlsx-Dataset_S14-Unnamed_837
Caption: Dataset S014 (XLSX)  Click here for additional data file
Genes (7): DST, TUSC1, COG7, COL27A1, VAV2, PRCP, IPO5

Column: pnas.2206758120.sd14.xlsx-Dataset_S14-Unnamed_838
Caption: Dataset S014 (XLSX)  Click here for additional data file
Genes (7): PHF19, COIL, OLFM1, DDIAS, TEK, SYNE1, EGR2

Column: pnas.2206758120.sd14.xlsx-Dataset_S14-Unnamed_839
Caption: Dataset S014 (XLSX)  Click here for additional data file
Genes (6): GPSM1, NOL6, KBTBD6, PCF11, DAB2IP, COMMD10

Column: pnas.2206758120.sd14.xlsx-Dataset_S14-Unnamed_840
Caption: Dataset S014 (XLSX)  Click here for additional data file
Genes (6): CCDC90B, BRINP1, SCO2, GRIN1, COPG2, UBAP2

Column: pnas.2206758120.sd14.xlsx-Dataset_S14-Unnamed_841
Caption: Dataset S014 (XLSX)  Click here for additional data file
Genes (6): DLG2, COPS4, RC3H2, TUBB4B, ZNF689, VCP

Column: pnas.2206758120.sd14.xlsx-Dataset_S14-Unnamed_842
Caption: Dataset S014 (XLSX)  Click here for additional data file
Genes (6): WDR37, TMEM126B, UNC13B, RABGAP1, DNM3, COPS7B

Column: pnas.2206758120.sd14.xlsx-Dataset_S14-Unnamed_843
Caption: Dataset S014 (XLSX)  Click here for additional data file
Genes (6): CCIN, EIF3I, PFKP, COPS8, STRBP, CTSC

Column: pnas.2206758120.sd14.xlsx-Dataset_S14-Unnamed_844
Caption: Dataset S014 (XLSX)  Click here for additional data file
Genes (6): RNF38, FAT3, AKR1C1, COQ4, SCAI, MEX3A

Column: pnas.2206758120.sd14.xlsx-Dataset_S14-Unnamed_845
Caption: Dataset S014 (XLSX)  Click here for additional data file
Genes (6): CEP295, PAK2, NR6A1, PAX5, CORO2B, AKR1C2

Column: pnas.2206758120.sd14.xlsx-Dataset_S14-Unnamed_846
Caption: Dataset S014 (XLSX)  Click here for additional data file
Genes (6): TRPM3, CALML5, HEPHL1, SAFB, RALGPS1, COX11

Column: pnas.2206758120.sd14.xlsx-Dataset_S14-Unnamed_847
Caption: Dataset S014 (XLSX)  Click here for additional data file
Genes (6): GPR83, ZFAND5, ZNF219, GDI2, COX15, MAPKAP1

Column: pnas.2206758120.sd14.xlsx-Dataset_S14-Unnamed_848
Caption: Dataset S014 (XLSX)  Click here for additional data file
Genes (6): CACNG2, TRPM6, STXBP1, ATP5F1C, MRE11, COX20

Column: pnas.2206758120.sd14.xlsx-Dataset_S14-Unnamed_849
Caption: Dataset S014 (XLSX)  Click here for additional data file
Genes (6): COX4I1, PIWIL4, ECM2, ASAH2, GAPVD1, FAM171A1

Column: pnas.2206758120.sd14.xlsx-Dataset_S14-Unnamed_850
Caption: Dataset S014 (XLSX)  Click here for additional data file
Genes (6): AMOTL1, VIM, IPPK, DHH, COX5A, CIZ1

Column: pnas.2206758120.sd14.xlsx-Dataset_S14-Unnamed_851
Caption: Dataset S014 (XLSX)  Click here for additional data file
Genes (6): EIF4A2, PHF2, FAM76B, COX6C, DNM1, NEBL

Column: pnas.2206758120.sd14.xlsx-Dataset_S14-Unnamed_852
Caption: Dataset S014 (XLSX)  Click here for additional data file
Genes (6): PIP4K2A, SPTAN1, MTMR2, AOPEP, CPEB2, RBM38

Column: pnas.2206758120.sd14.xlsx-Dataset_S14-Unnamed_853
Caption: Dataset S014 (XLSX)  Click here for additional data file
Genes (6): KIF2A, KIAA1217, MAML2, ZNF462, ZER1, CPEB3

Column: pnas.2206758120.sd14.xlsx-Dataset_S14-Unnamed_854
Caption: Dataset S014 (XLSX)  Click here for additional data file
Genes (6): TRPC6, KLF4, ARHGAP21, GOLGA2, CPEB4, MYCN

Column: pnas.2206758120.sd14.xlsx-Dataset_S14-Unnamed_855
Caption: Dataset S014 (XLSX)  Click here for additional data file
Genes (6): FMNL3, BIRC3, FKBP15, CPS1, GPR158, ABL1

Column: pnas.2206758120.sd14.xlsx-Dataset_S14-Unnamed_856
Caption: Dataset S014 (XLSX)  Click here for additional data file
Genes (6): PI4KB, AMBP, PRRC2B, ABI1, CPSF2, MMP8

Column: pnas.2206758120.sd14.xlsx-Dataset_S14-Unnamed_857
Caption: Dataset S014 (XLSX)  Click here for additional data file
Genes (6): LTB, CPSF6, MMP3, RAPGEF1, ACBD5, AKNA

Column: pnas.2206758120.sd14.xlsx-Dataset_S14-Unnamed_858
Caption: Dataset S014 (XLSX)  Click here for additional data file
Genes (6): TNC, CADM4, DYNC2H1, RAB18, CRB1, NUP214

Column: pnas.2206758120.sd14.xlsx-Dataset_S14-Unnamed_859
Caption: Dataset S014 (XLSX)  Click here for additional data file
Genes (6): PDGFD, CRBN, C5, TSC1, KCNQ5, MPP7

Column: pnas.2206758120.sd14.xlsx-Dataset_S14-Unnamed_860
Caption: Dataset S014 (XLSX)  Click here for additional data file
Genes (6): KIF5B, RPL12, COL5A1, NR2F1, CASP1, CREBL2

Column: pnas.2206758120.sd14.xlsx-Dataset_S14-Unnamed_861
Caption: Dataset S014 (XLSX)  Click here for additional data file
Genes (6): CCNY, WDR5, STXBP1, CUL5, CREBRF, SOX4

Column: pnas.2206758120.sd14.xlsx-Dataset_S14-Unnamed_862
Caption: Dataset S014 (XLSX)  Click here for additional data file
Genes (6): NOTCH1, CREBZF, FPGS, OGDHL, HMGCR, NPAT

Column: pnas.2206758120.sd14.xlsx-Dataset_S14-Unnamed_863
Caption: Dataset S014 (XLSX)  Click here for additional data file
Genes (6): ABCA2, ZWINT, ATM, AKT1, CRIM1, GOLGA2

Column: pnas.2206758120.sd14.xlsx-Dataset_S14-Unnamed_864
Caption: Dataset S014 (XLSX)  Click here for additional data file
Genes (6): CADPS, EXPH5, CISD1, CRKL, TRAF2, SET

Column: pnas.2206758120.sd14.xlsx-Dataset_S14-Unnamed_865
Caption: Dataset S014 (XLSX)  Click here for additional data file
Genes (5): APBA1, TFAM, EHMT1, CRTAP, SIK2

Column: pnas.2206758120.sd14.xlsx-Dataset_S14-Unnamed_866
Caption: Dataset S014 (XLSX)  Click here for additional data file
Genes (6): PPP2R1B, LRFN3, CRTC3, HMCN2, WDR37, ANK3

Column: pnas.2206758120.sd14.xlsx-Dataset_S14-Unnamed_867
Caption: Dataset S014 (XLSX)  Click here for additional data file
Genes (6): LAMC3, CRYZL1, HSPB2, INO80, GTPBP4, VPS26A

Column: pnas.2206758120.sd14.xlsx-Dataset_S14-Unnamed_868
Caption: Dataset S014 (XLSX)  Click here for additional data file
Genes (6): PSMD1, DLAT, HK1, NUP214, DIP2C, CSTB

Column: pnas.2206758120.sd14.xlsx-Dataset_S14-Unnamed_869
Caption: Dataset S014 (XLSX)  Click here for additional data file
Genes (6): CTBP1, EFTUD2, ANKK1, STKLD1, SAR1A, LARP4B

Column: pnas.2206758120.sd14.xlsx-Dataset_S14-Unnamed_870
Caption: Dataset S014 (XLSX)  Click here for additional data file
Genes (6): MCU, CTCF, HTR3A, ENTR1, ZMYND11, ZNF768

Column: pnas.2206758120.sd14.xlsx-Dataset_S14-Unnamed_871
Caption: Dataset S014 (XLSX)  Click here for additional data file
Genes (6): RBM17, PLCB4, NXPE4, NOTCH1, CTDSP2, ANXA7

Column: pnas.2206758120.sd14.xlsx-Dataset_S14-Unnamed_872
Caption: Dataset S014 (XLSX)  Click here for additional data file
Genes (6): CTDSPL2, APOA5, PPP3CB, TAF3, FBXW5, PDZD8

Column: pnas.2206758120.sd14.xlsx-Dataset_S14-Unnamed_873
Caption: Dataset S014 (XLSX)  Click here for additional data file
Genes (6): CTNNB1, SFMBT2, ATAD2B, SIK3, MAN1B1, SEC24C

Column: pnas.2206758120.sd14.xlsx-Dataset_S14-Unnamed_874
Caption: Dataset S014 (XLSX)  Click here for additional data file
Genes (6): CAMK2G, CTSD, PAFAH1B2, CAMK1D, TSC22D2, PNPLA7

Column: pnas.2206758120.sd14.xlsx-Dataset_S14-Unnamed_875
Caption: Dataset S014 (XLSX)  Click here for additional data file
Genes (5): VCL, SLC25A6, CTTN, UPF2, RNF214

Column: pnas.2206758120.sd14.xlsx-Dataset_S14-Unnamed_876
Caption: Dataset S014 (XLSX)  Click here for additional data file
Genes (6): VDAC2, CTTNBP2, CEP164, CELF2, NLGN4X, XAB2
